Gene lists read by software from the paper's tables and supplementary files (Rummagene). Names were converted to human gene symbols, whatever the organism studied; row order is not kept.

Genes (22): FBN2, CXCL12, ELN, LOXL2, ADAMTS2, TBP, LOXL3, FBLN5, CCL21, CXCL9, CXCL8, CX3CL1, CCL3, MIF, BMP1, SDHA, FBN1, IL16, IL6, LOX, LOXL1, YWHAZ
Column: JCMM-23-2907.nxml--Symbol
Caption: mixed with SYBR® green PCR ready mix (Sigma‐Aldrich, Canada) and specific primer pairs (Table **1**)  Real‐time PCR primer sequences of a panel of human genes encoding collagens, elastin and elastin‐related proteins, enzymes involved in their maturation (LOX family) and cytokinesCOL1COL3COL4COL5ADAMTS2BMP1LOXLOXL1LOXL2LOXL3ELNFBN1FBN2FBLN5MIFIL16IFN‐yCX3CL1CCL3CXCL12IL1bCCL21IL8IL6CXCL9MIP1bTBPYWHAZSDHA

Genes (36): CCL26, CCL19, CCL1, CXCL10, CCL21, IL4, CCL17, CXCL11, CCL8, CXCL1, CCL23, MIF, CCL27, CXCL16, CCL3, CCL24, CCL22, IL6, CXCL6, IL10, IL2, CCL7, CCL20, CCL13, CXCL9, CXCL13, CXCL5, CCL15, CCL25, CXCL8, CXCL2, CCL11, CXCL12, IL16, CX3CL1, CCL2
Column: JCMM-23-2907-s003.docx-0-Symbol
Caption: manufacturer's instructions. The standard and sensitivity of all cytokines used are reported in Table **S1**  Click here for additional data file

Genes (37): CCL26, CCL2, CCL21, CCL3, CXCL1, CCL20, CCL15, CCL8, CXCL16, CXCL6, CCL11, CCL25, VEGFA, CXCL2, CCL1, CCL5, CXCL11, IL10, CCL13, CXCL9, CXCL12, CCL22, IL16, IL6, CXCL13, IL2, MIF, CCL24, CCL17, CXCL10, CCL27, CX3CL1, CCL7, CXCL8, CCL23, CCL19, IL4
Column: JCMM-23-2907-s004.docx-0-Cytokines
Caption: samples from post‐menopausal POP patients and 44 cytokines were detected (Figure 5A and Table **S2**)  Click here for additional data file

Paper: PMC6433658
